Paper: PMC11077059
Gene lists read by software from the paper's tables and supplementary files (Rummagene). Names were converted to human gene symbols, whatever the organism studied; row order is not kept.

Column: gkae069_supplemental_file.pdf-3-Target
Genes (16): ACTB MYC POLR1A POLR2A POLR2B POLR2C POLR2D POLR2E POLR2F POLR2G POLR2H POLR2I POLR2J POLR2K POLR2L POLR3A

Column: gkae069_supplemental_file.pdf-9-TOP2A
Genes (5): POLR1A SSRP1 SUPT16H TOP1 TOP2B
